Source: Rummagene, which extracts columns of genes from supplementary tables. Genes are given as human symbols even where the study used another organism, and not in the table's order.

Genes (1293): NRP1 PIWIL2 AFAP1L1 CD81 PANK3 MRC1 SSPN HES4 LEF1 SLAMF9 GSDMA ARHGAP45 ANO9 PAK5 C1S FAM149A HSPA1A PTPRB CLDN1 ANTXR2 TMEM176B TFPI2 WNK4 CD37 SYT8 IFI27 NID1 TMEM40 KIT BAMBI SYTL1 SDC3 ISM2 WASF3 IFI6 FAM178B STAB2 CLDN5 DLX1 TYROBP NAV2 ADAM33 HOXB6 OSR2 FGF19 FOXN1 COL5A1 SLC39A8 DAB2 TFEC BRAF EML1 AKR1C3 LMO2 FRMPD4 C1QB TCHHL1 FXYD1 VCAM1 BICC1 IKZF3 SIGLEC11 SYT13 LGALS3BP PIK3CD FLI1 SLC26A9 SLC25A25 FMNL1 THNSL2 ABTB3 GGCT CYBB RGS18 SERPINH1 RCSD1 RPS6KA2 MPZ HHEX GPX7 ATL2 NELL2 ADGRF5 SLAMF1 ZEB2 DHX58 HK3 KRT31 FKBP10 PARP9 ZC3H12A MAF ELOVL6 VSIG8 PTH1R MYO10 LMO7 MMP2 RNF157 ITGB2 ACTBL2 MYH14 DACH1 SCARA3 PMEL LY86 CD200R1 DOCK2 SERINC2 ZNF469 WFDC1 KCNK5 CMTM7 PLCB2 SRPX2 INPP5D TOB1 HSPB7 LRRC17 FCER1G EFEMP1 NFATC4 WIF1 IL2RG NR4A1 CD200 HSD17B11 CCDC85B ATF3 ABCA8 CYBA CTSS KRT33A FRRS1L FOXI1 PARVA ITGA11 KRT40 VWA5A PPP2R1B SLC45A3 ASPA S100A7 PLVAP SPP1 HPGDS CLEC2B NRIP3 EDIL3 MMP1 PHACTR2 WAS CERCAM S100A4 SELENOP LYN MMP25 SERPINB2 IL32 DNAJC6 KRT86 SLC26A3 ZDHHC23 KRT85 MAP1A BPIFC CUX1 RAI14 FAM124B JMY PLEKHB1 FAM25A DUSP8 P2RX1 OAS3 ASTN1 FHOD3 TGFBI IRF8 ANXA9 PRND S100A3 PLXDC1 KLK7 CD99 GTSF1 CNRIP1 CCL15 CD93 SLC29A1 ADD3 ARSB DNASE1L2 PAX3 ELN NCDN TENT5C CDH26 FOXQ1 NFIL3 TSKU SERPING1 GATM GNG11 FGL2 MMP23B C1QTNF3 SELPLG DES PLOD1 SLIT2 SIK1 TMEM35B TIAM2 SERPINB13 HTRA3 RHOH ATP2A3 PIK3AP1 PODN F2RL1 FBLN5 COL5A2 RELT GPRC5B LPAR1 ARHGEF6 CERS3 NRROS KCNAB2 MFSD2A CCL2 ITGBL1 HOXC11 PRDX2 SLC7A8 SLC7A1 MC5R ZSWIM4 ITGA8 GPD1 TNIK ZCCHC24 DNAJA1 ST14 PLXNA3 LTBP1 TPD52L1 SLC45A2 GRHL1 RHOV SCARA5 ARHGAP25 CDK14 SDC4 ITGAL PKP3 DCLK3 GPX8 RCN1 FABP9 PTPN6 TWIST2 SCARF1 BTK LY6G6D ADCYAP1R1 ARHGAP15 SLCO5A1 ADIPOQ HAS1 MIDN RHBG FCRL3 DSE KRT27 CALHM2 HMCN1 TNS4 TACSTD2 MYRIP COTL1 CASS4 WWC1 TAGAP CCRL2 NR1D2 WIPF1 HKDC1 SGCG MPZL2 CD34 IRAG2 PLCL2 ATP13A5 NID2 CD5L MMP9 IFI44L DNAJB1 PROKR1 BMP8B SPESP1 CCDC80 LIX1L IFI44 SPINK9 PPIC CYS1 TGM1 KCNE4 ENG PDE7B PTGDR2 WDFY4 PRSS12 ISM1 KRT73 SH3BGRL3 APOE A4GALT PDGFRB SLC36A2 KRT4 CFD PAPPA NFKBIA SCUBE1 ICAM3 USP6NL GALNT13 RGS19 KIF21A CD276 ENGASE LIPG ESR1 SMPD3 EPHX1 FXYD6 KLC3 JAM3 CCN1 SLC40A1 PROS1 MAGI1 PDZRN3 PARD6B IL33R PLXNA2 PLCXD2 PYGB OCA2 ATP2C2 CEMIP CMBL RNASE6 GDA ZNF467 KLK12 CD74 ADGRF4 WFDC2 TNFRSF14 TRARG1 PDGFRA DLX4 TMSB4X TRPV3 RBPMS2 BIN2 DPEP1 ELF5 MICALL1 PGLYRP1 CXCL13 CLDN17 LIPA IL36B MAN1A1 HRH4 OLFML3 FKBP7 MNDA TESPA1 TIMP1 GJB2 ADAMTS2 DBP LAT2 PTGFR ACSL5 MRGPRF CALHM4 SHB SASH3 CITED4 PAPPA2 CPXM1 MXD4 DUSP2 MAPK4 SPON1 ARAP2 EPGN LIN7A CBFA2T3 ALOX15B C1R PPP1R15A CD48 CWH43 SELENON FRMPD1 CRABP1 DTX4 PPFIBP2 IVL GUSB TMEM47 PLA2G4B FCGRT IER3 CCL11 PRR16 DOCK11 SERPINB12 CASZ1 CACNA1B TPST1 SIRPB2 PGLYRP4 RNF225 AKR7A2 TSPAN32 NECTIN1 CEP170 SLAMF8 C3AR1 POLR3G CELF2 DOK2 PDE4A CLEC12A SLIT1 PRRT1 TMEM132C ATP8B4 SLC10A4 ANXA6 FSTL1 KDR TREM2 MFNG LIMA1 CCNL1 PLCB1 DAPL1 PSTPIP1 ARL5B COL6A3 METAP2 MNMIP1 MMRN2 SOCS3 GMCL1 CACNA1G EGR3 DYNLL1 LRRC66 CCND2 PLCD1 TNFRSF13C APLN EREG CACNG5 ATP12A DLX3 NABP1 REEP1 SLC15A1 PLXNA4 FOSL1 TNFSF14 MARVELD1 COL1A1 CLIC2 SAMD9 CDH11 SLIT3 TRIB3 APOD C1QTNF1 TMEM119 CD68 IER5 CA12 CLEC4E EMX2 MAFF ADGRA2 MASP1 GNAI2 KERA SERPINB1 CLSTN3 GMFG ACP3 HDC XCR1 PLAGL2 RGCC CNTN2 KRT39 NR4A3 LRRC20 TSPAN4 TBX15 EFCC1 NAV1 TNFAIP3 ARHGAP40 ENDOU KRT32 ATG9B RPTN SLC19A2 STOX1 AOX1 LOXL2 PRRX1 APOC3 RCN3 GLIPR2 ACP2 RAB31 HSPB8 IFFO2 PLAU CD248 SERPINE1 DIO3 LGALSL SLC6A17 HCK SYTL2 ARFGAP3 CLEC11A KRT75 MFAP5 SNAI3 FHDC1 LGALS1 ARHGAP4 SPTSSB PILRA SERPINF1 FBN2 COL4A1 PARVG JUN IGFBP4 PLEK PRRX2 ABCG2 HGF CNFN PREX1 B4GALNT4 TCIM HSPA12B FZD2 PDIA5 DPT PSORS1C2 S100A14 DUSP14 RGS10 CLCA1 RNF222 FGF18 PI16 TFDP2 KRT81 TEF PTPRM DNASE2 RNF180 ERRFI1 LY9 PIM3 EPHA2 KRT78 CALCRL SP5 PRAM1 SORD CD84 SHISA5 SVEP1 MYO1G NRN1 ELMOD1 TNFAIP6 MDFI APOLD1 LAP3 C1QC PLIN1 KRTAP27-1 PPP1R2 DLX2 ABCA12 CCL26 BTG2 ALDH1L1 PADI4 ABHD12B FBXL7 ADGRL4 NFAM1 KCNJ3 IL6R AQP3 GIMAP6 PNPLA1 TMEM229B LAIR1 HAAO HIC1 ME2 CMTM3 ADGRD1 HOXC13 DUSP5 TNFRSF12A C5AR1 PLAC9 PLK3 CAVIN3 ABCA10 HSPA2 CD180 CFAP210 DIO2 ABCA6 N4BP2L1 VAV1 PCP4L1 IGFBP5 HOMER1 KRT26 PLEKHA7 MMP27 PADI1 CFP FERMT3 SCN4B CD4 GALNT16 COL21A1 KRT34 EFEMP2 MZB1 FKBP9 KRT6C BIRC3 NGFR SOWAHC LDB2 F2R CD3G SRMS ID1 FBLN2 PECAM1 NECTIN4 ST3GAL2 PRDM5 VSIG10L ITPRIPL2 PLA2G2F FAP LYG2 TP53INP2 IFIT3 KCTD12 NECTIN2 SPINT1 TYRP1 GLIPR1 OTUB2 ITM2C TGM6 NALF1 EPPK1 GATA2 LRP1 SPN ENC1 LRRN4CL NR4A2 TMC7 ROBO1 ANTXR1 DOC2B CYTH4 CMKLR1 LRRC15 DOT1L DCT STMN2 FCER2 TIPE2 SAMD9L DENND2A ITPKC LAPTM5 LUM LPO GXYLT2 FAM107B SLFN5 FRMPD2 PTPRO SNX20 LIMD2 FGD5 DTHD1 PLA2G2E OAF OSR1 TMPRSS13 PTGS2 LBH SOD3 DKK2 ITGAX ARPC1B ZNF710 CAV1 THEMIS2 C1QA SCARF2 BTC DAAM2 AQP9 CHIT1 CELSR1 BHLHE41 CLEC14A HVCN1 PCOLCE P2RY6 COL11A1 JAZF1 SLC5A1 CDH13 CD2 PLXND1 NOX5 TM4SF1 ST8SIA4 KCTD11 RASGRP4 MACC1 SLC6A14 DUSP1 SP6 PLPP3 PDGFRL CHRM4 MATN4 PELI1 SOCS2 SLAMF6 ASGR2 STEAP1 NPC2 ZNF652 COLEC12 DNAJB4 TGFA PEPD MYO1F PLB1 DCLK2 DPYSL3 CCN2 KRT33B IGF1 COL6A6 FOS BNC1 HACD4 SRGN GPR155 CSRNP1 CRTAP TGFBR2 NFKBIZ S100A12 NOTUM PDE2A DENND5A ETS2 ALOX5AP RNF19B SYT12 KANK2 NCF1 RGS16 LAD1 JCHAIN A2ML1 CPZ CCDC88A GNG2 PREP OTOP2 NAPSA IRS2 CRISPLD2 ITGA2 PRDM1 EFHD1 NR1D1 SLC5A9 BICDL2 RAC2 C4BPA VPS37B PCDH18 HLF DSC2 GALE HFE SHISAL1 TMEM37 VSTM4 SERPINA3 S100P SDK1 NRARP AREG ATRNL1 FOLR2 ASS1 SGCB C1QTNF6 ADAMTS4 PHACTR3 CHODL CLIP3 NAAA IKZF1 NKPD1 CELSR2 TIMP2 EGR2 OTOA THY1 KRT16 TRIM22 NTRK2 HNMT ANGPTL2 MRAP2 CPVL TENT5B LYPD5 IL34 ADAMDEC1 CA2 PIK3R1 NIPAL4 MMP19 GRHL3 ADAMTSL1 TNFAIP2 MFAP4 HSPG2 GASK1B KRT72 TSPAN9 SPI1 FNDC1 C1QTNF7 FXYD5 CYFIP2 MFGE8 CIDEC CDH18 F13A1 TULP1 ADAMTS12 NPTX1 UNC5B PTGS1 PHETA2 LAMC1 BGN CD163 CSDC2 CIITA MS4A1 C2 MAN1C1 CYRIA NKD1 ZNF185 OVOL1 CYP24A1 FAT4 STK10 IFI30 KLF4 SGMS2 CPM SLC4A4 PLSCR4 ABCA9 AHR SMARCA1 HAPLN1 ZBTB47 IL18 TUBB2A PID1 PADI3 PIK3CG ENPP2 CSF1R PHLDA2 BHLHE40 TRAM2 KPRP MXRA8 KANK1 HAND2 POU2AF1 CORO1A NPDC1 MYH6 PLD4 RFX2 MMRN1 RAB44 SLC30A1 LZTS1 PIP4K2A MAN2B1 IL38 PNLIPRP3 TBC1D2B NDNF FGF5 HHIP RFTN2 SULT2B1 PTPN18 PLOD2 PIGR THBS1 PGM5 SPINK7 C7 STEAP2 DENND3 KRT83 TNFSF12 MYO5C PCDH12 LYZ EPDR1 FGL1 SLC46A2 GPRC5A TGM3 SNED1 BMF KRT6A KRTAP24-1 MS4A2 ABCB9 ACKR3 COL14A1 JUNB DEDD2 TAC3 TRIB1 MS4A7 FMN1 TFCP2L1 APOA1 ALDH1L2 EMCN AMMECR1 GLDN CEACAM19 STRA6 APBB1IP PPME1 HCLS1 GAREM1 GABRP FES C1QL4 PLEKHN1 PROCR ITIH5 CXCL1 LYPD3 GJB6 MILR1 RNASE10 NPR1 TGFBR3 ECM1 SYNPO2 DNM1 GPC3 MMP14 LAMA4 ATP13A4 SLC5A8 KRT80 LHFPL6 RARRES2 COL15A1 SOX18 CRIP1 NCCRP1 GOLM1 HSPB6 CA5B ERGIC1 ADAM19 CHRDL1 KRT82 SELL CD53 FZD4 GEM FCER1A MSX2 TMEM144 COL4A2 GPRC5D XPNPEP2 GAPT ANK2 ATP6V1C2 CRNN GLT8D2 COL1A2 ALOX12B GDF10 SPARC PCOLCE2 CALML4 EMP3 UPK1A SHISA2 KRT28 CTSZ CECR2 SLC2A3 FZD10 CD52 CDA LNP1 KCNB2 AOAH HK2 NTNG1 AIF1 CDH5 SACK1G GJA1 SLC1A5 PEAR1 ZNF750 ASPG CCL20 ACP7 CAPN8 ANKK1 DACT1 MGP PIANP AQP1 CAMKK2 ADA2 ADAM9 CPNE6 PROSER2 C1QL2 AEBP1 GPM6B PLAT DOCK10 PLCH2 LCP1 MARCKSL1 B3GNT9 COMP MXD1 GLTP FUT8 JUND PTPRC HRCT1 MFAP2 LPAR3 HCAR2 CRCT1 RNF213 CCL24 MYC PLAC8 OLFML2B CDKN1A VIT RHOJ PRKCB OLFML1 MEOX2 ARHGDIB SCPEP1 MATN2 DNAH10 COL6A5 HSD11B2 HAS3 AVPR1A UGCG AOC3 KRT36 ZNF385D TGM5 GFOD1 RND1 CCDC158 CCR3 SPON2 CPA6 SUCNR1 LCP2 PHOX2A NDN EMILIN2 DPYD P2RY8 CD209 SMOX RNF39 COL16A1 ZNF521 TFF3 ANGPT4 ZBTB43 INSIG1 TMPRSS4 CSF2RB CLDN4 KRT35 FREM1 APLNR MAOA NLRP3 CPQ VAT1L LTB CNGA1 PDZD8 DCBLD1 MPEG1 GPA33 ZFP36 CHST8 CTSK CASQ2 SLC7A11 ADGRE1 KCNE3 FBN1 DPYSL2 MREG CTPS1 PCSK5 SFRP4 CDH4 TAGLN3 LIFR ITGB6 CDR2L KRT84 ANXA5 RAB3IL1 NCF2 MRC2 CST3 PSMB8 TNFSF10 ELF3 RAMP2 LIPH NSG1 EMILIN1 CHI3L1 PRKD1 TTC28 MCTP1 IFRD1 CD3D ALOX5 LSP1 TRAF3IP3 SCGB3A2 FBLN1 FOSB C1QTNF5 EPB41L2 ELL2 BRINP2 ABI3BP IFNAR1 MYL6B CREB3L1 PRR9 TRANK1 PIP TIMD4 MX1 TLR7 GPR153 FAM167A RIN3 MEF2C LOX CD8A TNFSF13 TMPRSS11D KRT6B VCAN ZBP1 S100A9 PER3 RIMKLB TNNI2 KRT37 IL17REL MSR1 KRTAP15-1 CD163L1 EIF4E1B FGD2 VSIG4 EGR1 RXFP2 NRG1 ADGRE5 CYGB HEPHL1 RECK ADGRG5 P3H3 EPHA3 BMP2 GOLGA7B CYSLTR1 SGCD REL QPCT CTH HBEGF FOXI3 ACAN CHAC1 TMEM221 CLEC3B GPSM3 ITGAM NDE1 JAM2 RHCG RET TCN2 HTRA1 ITPRIP CPA4 TMC5
Column: 13018_2020_1994_MOESM1_ESM.xlsx-cufflinks_0_05-gene_id
Caption: NCBI Sequence Read Archive (accession number: PRJNA544650). The Cufflinks data are available in the **Supplemental Data**  Additional file 1. Halper Cufflinks gene DEG results

Paper: PMC7541307
